Source: Rummagene, which extracts columns of genes from supplementary tables. Genes are given as human symbols even where the study used another organism, and not in the table's order.

Genes (13): CCR7, CD27, CD4, CD40LG, CD44, CD5, CD69, CD8A, ICOS, IL2RB, KLRB1, SELL, TNFRSF9
Column: jitc-2022-006348.nxml--Marker
Caption: Flow cytometry panel for lymph node phenotypingCD137DAPICD11aCD49dCD122CD27CD69CD44CD8CD5CD3eCD278CD25CD161CD154CD197CD62LCD4

Paper: PMC10231015
